Gene lists read by software from the paper's tables and supplementary files (Rummagene). Names were converted to human gene symbols, whatever the organism studied; row order is not kept.

Genes (7): CDC42BPB, PRSS8, CTSH, PRSS36, TNFSF12, CD226, CPN2
Column: 12967_2024_Article_4994.nxml-Table_2-Genes_Proteins

Genes (2468): CD59, ADAM12, MMP28, PARP4, MMP11, DNPEP, LGR4, SHISA2, LAMA5, PSPN, IL21R, IL2RA, CCNA2, THBS3, IFNL1, FKBP9, CDK13, RIPK1, HSPG2, COMT, CCR1, ENDOU, LTF, ITGA1, ICAM3, ROCK2, UGT2B28, TUBB, QSOX2, CPT1A, RELA, COCH, HCK, TNFRSF4, KCNJ15, TGFB3, IL24, IK, MAPK11, MAP3K10, IL12A, IL16, DGCR6, TNXB, SEMA3C, MAP4K1, PTPN7, CD93, KCNMA1, MTOR, HPGD, ADK, COL5A1, MAPK1, SIRT1, SENP7, TAS1R3, CTSG, RORC, COL27A1, C4BPB, MAP4K4, PTK2, MYO3B, NAGA, IL1RN, ULK1, BOLA3, APEX1, CD300LB, AKT3, DYRK1A, ACRBP, FCGR2C, ITGAV, PDE4A, ADAMTS2, CHST13, CCDC3, STK4, BRD3, CR2, PRSS22, NDFIP1, TNFRSF1A, KDM4C, IL18, DAGLB, ACP6, CAD, BACE2, SLC4A1, CD28, PDGFD, SERPINB8, SV2A, CD69, FZD3, NODAL, RPS6KB1, YARS1, GSN, ADAM23, ATP2C1, JAK2, CSNK1G3, LAMA2, PTPRG, GSTO1, PKN3, LAMB3, GPX3, HIPK2, CHRNA2, CDC42BPG, S1PR4, FNTB, PLBD1, CD47, PRKG1, SERPING1, LYPD5, KCNQ4, GPR135, KLHL23, GANAB, CPQ, UHMK1, PRSS3, STK40, GNRH1, CAPNS1, STK10, PMP22, KLHL33, VAMP1, PCOLCE2, ABCA7, CTSZ, MVD, GP5, PPIG, CD8A, PRKG2, SIGLEC11, TG, DHODH, BICD1, NFKBIA, CHRFAM7A, HGF, CRHR2, PLA2G2C, TGFB2, TNFRSF10A, SFRP1, GRIK1, TNIK, JAK3, FOS, C1QB, ACLY, RGS12, KCNE1, KCNC3, GP9, BMPR1A, ADAM17, SF3B3, CTSL, CD226, GPR18, SLAMF7, IARS1, NR2F6, RANBP2, SLC18A2, HSPH1, KCNK7, PIK3R4, CSF2RB, PGLYRP2, RHD, HMOX1, TP53, FPR1, CNGA1, OVCH1, GP1BA, XCL1, ITGA7, CDK4, LEP, ADAM28, PROZ, TMED9, SIGLEC5, NEK6, KCNJ11, MAST3, SPACA3, FCGRT, ECE1, IL17RB, CCL8, VDR, EHMT1, CD302, CDK17, ANPEP, PON2, EGLN1, TXK, S100B, TSHR, ANTXR2, CYP51A1, SPOCK1, ME1, PTGDR2, KLHL28, EPHA10, PSEN2, IL34, AGA, ERCC5, JAML, HEXA, HDAC1, PSMB1, KL, IL7R, MCOLN2, LARS1, FER, CLEC11A, RAF1, CSNK1A1, H1-4, ARSA, CYP2U1, EPHA1, CDK3, UCHL3, NCOR2, ATG4B, CD244, DAPK3, NUP210, SCGB1C1, PRPF4, PDE6B, MAPK14, DNMT3B, RBBP9, TNFRSF25, CD34, GZMB, PAK1, CORIN, LRPAP1, NFKB1, NRXN1, APOM, ABI3BP, ATIC, LIPN, DOT1L, TSSK4, BMP8B, TPSD1, TUBB6, SLC6A12, PIK3R1, CALM1, BTD, THRA, TRPV3, COL7A1, GUCY2C, SLC39A6, ITGB5, KCNA6, TLR9, CD101, HIPK3, EPHX1, FURIN, FGFR2, CDK12, PKD2L1, PTPN13, GDF9, MPZL3, LRP8, AQP1, SLC15A2, CDK9, PLSCR3, LATS2, TNFRSF14, RTN3, ADAMTSL4, TK1, MAP2K5, UGGT1, DHRS4L2, GPR146, FPGS, ALDH7A1, ATRAID, GGT1, TTN, MAP3K12, PLD1, CSK, WNK2, CASP8, ELOVL6, LAMB2, PRSS53, COL9A2, VIT, GGT7, NOTCH4, HDAC3, GPM6A, P2RY12, STK32B, TUBB2B, MGMT, P3H1, CD22, CD300A, ESRRA, SEMA6B, SLC12A1, CDK5R1, KCNK5, VRK2, SPON2, SOD2, IFNG, CRB2, GPR171, SPHK1, KLHL21, P2RX7, BPHL, WNT11, CACNB2, TEX101, COQ8B, MFGE8, PSMB8, HSPB1, MPO, ABCA13, ADAMTS6, GUCY1A1, SMPDL3A, GPR42, VEGFA, POMC, IL7, ABCG2, CETP, PPARA, NEK9, CLEC10A, SLC5A11, PTPRN, FCN1, KLHL35, KLK14, PDIA6, CMKLR1, PXDNL, SLC29A2, ACACB, CCL3, PTGS2, SCNN1D, TARS1, ABCC1, VRK1, SIK2, KLHL5, NAPSA, SBK1, CD79B, THNSL2, CEACAM3, ALDH3A2, NMT1, HCAR2, AURKC, NMUR1, RNASEH1, H4C12, IL40, CD247, AGPAT2, HDAC4, PTPN11, CD37, IDO1, DMKN, EFEMP2, SPP1, CDK11B, WNT7A, FAM3C, F12, IL1RAP, SULT1B1, CALU, F2RL3, PLAUR, PPP5C, HLA-A, FYN, PTPRC, NR2C2, SELPLG, ALB, GGPS1, PLTP, COL18A1, CCR10, SLC5A9, PSMB7, EDN3, MMP25, PTH2R, MAP3K8, HSD17B3, RRM2B, BMPR2, HAGH, IL4, CHST11, TLR2, FCRL3, PLK1, TCN1, STK35, KCNQ1, CELSR1, KBTBD2, GPR85, OPN1SW, PDIA3, TNFSF13B, ECM1, PTGDR, IMPA2, SEMA4B, PPID, ABAT, RNASE6, RPN1, FAM3B, PLA2G12A, ENPP3, GSTO2, COL6A3, KLRB1, PRKAA1, GSR, CD40, MKNK1, APOA2, ERP29, PIP4K2C, CTSD, CXCL16, SPINT1, PDE6D, RNASET2, GPR20, FGL2, DHRS9, CACNA1E, TLR3, TXNRD1, LAIR1, MUC1, CXCR5, HPD, PTP4A2, TRPM4, LGALS1, IFNGR2, ITPR2, CACNA2D3, EPOR, IVNS1ABP, CNDP1, GIPR, ITIH4, HSD17B14, DPP9, CR1, BMP6, S1PR1, CDK10, GGT5, MADCAM1, TUBA4A, DRAXIN, ADAMTS13, RIPK3, TRPV6, CSF3R, TNFSF8, PLIN2, GSTP1, H3C6, TNFRSF9, SPARC, CES2, DHRS1, CACNA2D4, ANGPT1, IGLL1, TRPM7, CLU, FNTA, GPNMB, IL23A, ERO1A, LEAP2, COL5A3, DAGLA, SMPDL3B, ARNT, ITGA10, SMN2, GRIN3B, MAPKAPK5, TNFSF10, VPREB1, TOR2A, BTN3A1, PCSK7, HTRA1, SRD5A3, CRY2, SLC11A2, TUBA1C, MGAM, PDCD1, BRPF3, KLKB1, AURKA, MINK1, CNP, FCRL1, SIGMAR1, TNFRSF11A, ABCG1, CPA5, SMG1, FBP1, SLC67A1, PPARG, GBA2, TNKS, IL15, CSNK2A1, LTB, ADRB1, SLC24A1, BIRC2, ANXA1, MPL, KCNC4, SERPINF2, KLHL20, LY75, FGFRL1, GPR162, FARS2, CD8B, CLCN3, PHKG2, PLA2G4B, BCL2A1, NMB, SLC5A6, OXSR1, KCNK13, LTBP2, PLXNC1, APOD, OAS1, CSNK2A2, GPR75, AURKB, ADA2, SDR42E1, ABCB8, GPR17, AKR1A1, EHMT2, EPHB2, SIGLEC6, KLHL32, FAAH, GBA1, BIRC3, KCNG1, FKBP4, LILRA5, SLC41A2, RARA, PTGDS, GPX2, GPBAR1, EMC10, PTP4A1, PAK2, MELTF, TLK1, FCGR3B, KLHL26, COXFA4, OLFML1, PIN1, ACE, CD96, NRBP1, LNPEP, ABCC2, UQCC3, PDCD1LG2, ATR, LTBP4, ELANE, MAG, GPR3, THBS1, GPX4, COL17A1, DNAJB11, TPMT, VIPR1, COL4A3, ATP1A4, TFPI, SIK3, STX1A, GYPE, RPS6KA2, NBL1, COL13A1, KBTBD7, CXCL8, VCAM1, ABCB1, F11R, DYRK1B, INHBB, MAPK3, TLR5, S100A13, FBLN5, SLC22A3, PDE7A, ABCC3, SLC44A1, GSTM2, SIGLEC12, OMG, ROR2, BMP8A, MUC16, LCN2, CTLA4, SAMD1, TEC, PLGLB1, PYGL, ALOX5AP, STK38, CD3E, LY96, UBA2, ADORA2B, SULT1A1, CRIM1, SLC22A5, CES4A, RTN4R, COL5A2, SLCO4A1, IL18RAP, GNPTG, BCAT1, HIF1A, KCNN3, GABRR2, MASTL, RYR2, FKBP1A, TM4SF1, IGFBP7, GPR65, PAOX, KCNJ2, USP7, GFER, PI16, ACP3, PIK3IP1, EIF4A1, ADRB2, IRAK4, TECTA, SGK3, LSS, PTGER4, PDGFA, HDAC11, TUBE1, PZP, EGLN3, PDE4B, CXCL5, TF, FGFBP3, CD109, NCEH1, METAP2, GPR160, LGALS9, LAD1, BCL2L1, IGFBP4, SLC2A1, LTB4R, UTP11, EPHB3, S100A9, NQO2, PGLYRP1, DBH, DAPK2, CCN2, CHIT1, LEFTY1, MATN2, EFNA5, FN1, HRAS, QSOX1, TNFRSF18, LAMC1, JAM2, PDE3B, CAMK1, GRIK4, GPR55, PXDN, DKK2, SLC9A3, PRSS33, KISS1R, FBLN7, FPR2, ADORA1, AGRN, IGFBP2, EVI2B, THBD, KIR2DL1, SOAT2, VEGFB, FKTN, PLK2, ENGASE, LDLR, SYK, POLE, MGP, EPHA4, IL33R, RNPEP, SCD5, ACP5, PPIA, CD55, PDZD2, C1QA, KCNT1, TNFSF14, ALOX15B, ITPR3, NKTR, DKK3, TRPV4, GPD2, ULK4, PHKG1, SIRT3, SLC5A2, SELENOS, PVR, SLC27A1, CPT1B, PRLR, ARSG, KBTBD11, CYP2J2, SLC5A3, KCNN4, LRRK2, STK25, WNT3, TNFAIP6, SNAP29, ABCC10, PRG4, NOD2, GFPT1, SSR1, TCN2, LRG1, GLUL, MAP3K1, AEBP1, LILRB2, CD33, CD58, ALDH8A1, IL10RA, ACVR2A, WNT16, PIK3C2B, TIE1, GSTM5, FCER2, TBXA2R, NR3C2, ANGPTL6, ITIH3, NCR1, CDK14, AKR1C1, CD82, C5, IGSF11, FDFT1, TSPO, GAPDH, FGR, GALNS, HLA-DQA2, XYLT1, PIP5K1A, ENPP2, CDA, METRN, CPT2, TNFRSF10D, IFNAR1, FLT1, EIF2AK1, MBNL1, ACP1, METAP1, COLQ, LYN, FSTL3, MARK2, CTSS, CAPN1, SLAMF8, LRRC4, TPH1, OCLN, CD36, ICOS, COL9A3, MAPT, CILP, RRM1, WDR1, TRPM2, CD300E, GPR19, SUMF1, TRPM6, GUCY2D, TNFRSF21, HS3ST1, TTK, DEAF1, ADA, KEAP1, COL11A2, CD6, STAT5B, MGAT4A, PIK3C2A, PSMB5, SIRPB1, S1PR3, IGF2R, EPHX2, CD160, CPM, SLC22A15, ADAM10, TNFRSF17, ERAP1, CCR3, ALDH1A2, EPHB1, TNNC1, FOLR2, EREG, MAP3K5, CYSLTR2, ITGAL, CREG1, DHRS3, PDE9A, MAP3K13, BST1, CYP4F12, HBEGF, TGFA, ORM2, TNKS2, CDK11A, S1PR5, PPARD, MAP3K14, STYK1, RETN, MARK3, THRB, HLA-B, AXL, P2RY1, DUT, TGFBI, MAP3K4, PIK3CD, BRSK2, HMGB1, PINK1, PPWD1, HILPDA, ADORA3, COL6A1, BGLAP, CDK8, PCYOX1L, CCL4, FNDC5, ROR1, ALDH16A1, KRT18, SORD, NTNG1, LGMN, KLHL24, ATG4C, CLCN1, PRKD2, ACKR3, PTPRA, SLC18A1, GFM1, HRH4, MANF, PLGLB2, IFNAR2, TUBG2, TUBA1B, PLA2G7, CYB5D2, HNRNPA1, KIF11, CAMKK2, CATSPER1, KLHL22, SECTM1, TPP1, PDE6C, CDH1, VIPR2, PDE6G, PIM1, ASGR1, SCN8A, CD27, GPR84, PI3, CSNK1D, IL10, UPP1, CD274, CYP4F22, ATP2C2, FCER1A, KLHL7, DHRS12, GHRL, TOP2B, CA4, ATF1, PF4V1, AHCY, NEU1, IL11RA, CXCL6, EP300, GALK1, DAG1, ANXA2, CYP4V2, NR4A2, BTNL8, NELL2, CELSR3, H1-0, TGFBR2, KCNH8, CDKL3, ATM, SLC7A7, SLCO5A1, CDK2, PTPN1, DCK, RYR1, GCK, LMNA, TK2, KCNJ10, SLC22A17, FLT3LG, PODN, DNMT1, TRIB3, CTSW, HLCS, CYP11A1, NCAM1, SLC5A10, DEFA3, MARK4, APOBEC3G, TRPC1, ATP1B3, FKBP15, SELL, ERP44, ITGB3, TPSAB1, LMAN1, SIGLEC10, ITGA3, YWHAG, LRRN3, CTSH, ABCA3, CCRL2, MFNG, NUP62, PMEL, ADAMTS17, PPIF, GZMK, FCRL6, RET, TRIO, PTPRF, ULK3, PTAFR, PLEK, STK38L, USP47, ENTPD6, CDH2, CDC25B, ACVR1, KCNK17, CYP4F3, PSMB10, NEK4, NR1H3, DHRS13, SLC7A5, TXN, CHI3L1, GPI, STK17B, CCR2, CSF1, EPAS1, GPR83, PDGFB, IRAK3, PPT1, GSTM1, PDE1B, ITPR1, CYP24A1, ORM1, MAN2B1, CRISP3, TUBD1, MAPK13, NOD1, MAP3K11, RARG, MIF, ITGAM, TPBG, CBLN3, CALM2, CDK20, CD180, SLC12A3, FCGR1A, LAIR2, GPC2, GABRD, LAMP3, CD14, VN1R1, CXCL10, PAK6, SIRT2, PROC, ADAMDEC1, NENF, CD81, F7, CEL, LDHA, IL2RB, CD300C, CRISPLD2, SLC22A16, DERL1, GAA, ADGRL1, ITGA9, JAK1, IL32, NR1D1, KCNB1, FFAR2, MMP14, LPL, CTSB, TULP3, ZAP70, HLA-DRB1, CD177, TWSG1, IL31RA, GDF11, H6PD, CD52, ALDH9A1, MR1, OBSCN, CTSE, KLF5, POLD1, GLP1R, KBTBD8, PSMA4, RAMP1, OVGP1, KLHL17, CRTAP, ABL2, HPSE, CACNB4, EGF, NPTX2, GRN, VAMP8, PRSS36, ERBB3, LPAR3, AGRP, HABP4, KDM1B, CCNH, DRD4, SNCA, ATP1B1, FXYD2, UMPS, CD3D, ASIC1, GZMM, FUCA2, HP, APH1B, GRK4, NETO2, SFTPD, TRPC3, RNASE3, CD164, GGH, GUSB, SLC29A1, CYP1B1, TLR1, PRR29, TTBK2, STKLD1, SFN, SLC6A6, LIPH, CALCRL, FLRT1, DNASE1, IL10RB, PSMA6, SLC3A2, ATP2B4, CD200R1, TAPBPL, SIAE, ASIC3, CD300LF, HDAC7, PTX3, PSMB6, LRRN1, TUBA1A, CACNG8, TNFRSF10B, CACNA1H, MMRN2, KLRD1, ATP7B, HTRA3, EIF4E, SERPINB2, PRB3, CXCL1, SLC22A4, ALDH3B1, TM2D1, CDC7, P4HTM, STAT6, NAT1, CD5, SULT1A2, MMP19, FSTL4, MTAP, MAP4K2, ESR2, ADM2, PSMA2, MYLK, KIR3DL1, TAOK3, CCL5, CCND3, TUB, PASK, PRRT3, ANKK1, DPYD, CSNK1G1, ERBIN, SLC22A31, TUBB2A, CCL3L1, PLCG2, PPIL6, CHID1, FCGBP, TGM1, COL15A1, ADAMTS8, WDR5, PROS1, STAT1, PRKCQ, TESK2, P2RY6, GFOD2, MAN1B1, IL18BP, TPCN1, CISD1, ITGA4, IL1R1, EXTL2, COL6A2, ADAMTS10, ITGAE, BTLA, JAM3, KLHL2, MAPK6, SCGB3A2, CCR4, STAT5A, GALNT1, CD4, KLHL25, CD1B, CPXM1, CCNE1, COL24A1, TFRC, ACP2, GRIN3A, BSG, SLC22A1, WNT5B, TNFRSF19, TEK, ADM, NOTCH2, P2RX6, ILK, SCN5A, CCNB1, ADGRG3, PPP3CA, HSD17B1, TLR4, SLAMF6, PRKCA, COL8A2, FCGR2B, CASP9, LTA4H, VIM, GCLC, CYTL1, KLHL27, LILRA4, SLC29A3, TACR2, CA13, IL17D, IL6ST, TYK2, GSTM4, PPP1CA, CXCL9, ALDH1A1, THBS2, FSTL1, CCNA1, SRGN, ESAM, GRIN2D, CAPN2, CACNB3, OXTR, ADAMTS1, GALC, DPP7, GSTZ1, ACTN4, SGSH, ITGA5, RECQL, PPM1B, PDE8A, SLCO4C1, PLBD2, TMED10, DNMT3A, OLFML2A, GPER1, ERN1, VCP, CTSF, ATP2A2, PTGIR, EPHB4, FGF17, B2M, FUCA1, MAPK8, H3C4, VSIG2, NUCB2, EEF2, PLAT, HSD3B7, CD207, RNASE2, CDCP1, IRAK2, CD83, TSSK6, SFTPB, LIPM, MAPK9, CHSY1, SLC2A5, GPR153, MOK, GPR68, ABCC5, CASP2, ICAM1, NRG1, KLHL9, VKORC1, NID1, LRP1, HTR3B, NECTIN1, NR1I2, SDC2, MUC6, CD164L2, SRPK2, NTN1, ENC1, FCAR, TXNRD2, TIMP2, CXCR2, HLA-DRB5, HCN3, FFAR3, EIF2AK3, SIGLEC9, CACNA1A, SFRP2, NCR3, SLC22A14, PIK3CB, HDGF, NISCH, S100A12, PIP5K1C, MATK, FKBP11, KCNH2, SPX, SPINK2, HSD17B11, FAM20A, EDAR, PTK7, PLA2G4A, TGM2, C1QTNF6, STAT3, TPCN2, IGFALS, PRKCB, KCNK6, BPI, P2RX1, EFTUD2, PRR4, IL12RB1, SLCO3A1, DHRS7B, CFH, SLC47A1, AOAH, GSTM3, DYRK4, F13A1, WFIKKN1, PPIL1, HPGDS, NR2C1, DHRS7, CD151, CRELD2, FKBP7, COL19A1, SLC12A9, BMP4, CDC42BPA, OPRL1, BLM, CELSR2, ADAMTS5, ECRG4, CLK4, AMD1, MMP9, PKD2, MAST4, ACVR1B, SCN9A, ITK, SOAT1, CAMKK1, ITLN1, AHR, SLC40A1, H1-2, DPEP2, ACVRL1, VCAN, PPIL3, ACKR1, SERPINC1, BRCA1, HLA-G, LAP3, LILRA2, LTB4R2, ENHO, RPS6KL1, PDGFC, CA6, TLR10, NEGR1, PDF, ST3GAL2, POGLUT1, NEK1, DPP4, ADGRG1, SFRP5, MGST2, SNRK, CSNK1G2, VAMP2, GAK, SMPD2, SLC6A13, CCNE2, SLK, SMO, PRNP, PIGF, GALNT2, ULK2, CLCN2, PIGK, CD72, CPA3, GREM2, TGFBR3, DPP8, SLC12A6, KCNG2, TAB1, PRKD1, PLOD1, FAS, SERPINB9, ITGA6, ESR1, TRPV5, CD48, NAMPT, HYAL3, FLT4, BCR, IL15RA, SMAD3, FCRL5, CCND2, MUC4, SPEG, TPO, TNK2, EBPL, GGCX, SERPINB1, NEK10, ITGAX, IGSF8, TDP1, L3MBTL1, MPI, CRTAM, RPS6KA4, CDK19, AXIN2, ITGA2, CD300LD, UPK3A, STK39, REG4, PTPN2, MME, FMO4, P4HA1, SUCNR1, KLK1, GPC1, CLEC3B, RIOK1, PARP2, EMID1, CASP6, CYB5R3, ADAMTS4, SRC, LYZ, WEE1, NRP1, MFAP1, C6orf120, CCR5, CR1L, COQ8A, HIPK1, YES1, NLGN2, GNAS, ITIH2, TFF3, PPIH, MAP4K5, IL17RC, IFNGR1, MAP2K2, HSP90AB1, DAPK1, CDK18, MGST3, CXCR6, MAP2K4, PSENEN, LIPA, CHEK2, SCN3A, MAPK7, CHST12, GPR27, COL26A1, ANGPT2, TTL, NOS2, NCOA3, CYP46A1, HKDC1, RIPK2, AIMP1, CHUK, CXCR1, PLSCR1, AMY2B, ACACA, CTNNB1, SCGB3A1, MDM2, CILK1, CD1D, CSF1R, FBN1, JAG1, PDE2A, RB1, MASP2, P2RY14, AGGF1, PHOSPHO1, HCAR1, CYP2S1, LDHB, CD86, LGALS3, RXRA, P2RY2, SELP, MSLN, ABHD16A, MERTK, TMED1, ADORA2A, SLC1A7, HSP90AA1, PDE8B, INSL3, C1QC, PTGES, PDCD4, CHRNE, SLC28A3, CD63, CNR1, TIMP3, SLC12A4, TYMP, RNLS, CCL2, CYP2C8, SERPINI1, PPIB, LILRB1, OLFM4, PTPRB, F10, GNS, STK24, PLD2, PPOX, CLSTN1, PDE4D, LILRB5, ALOX5, TRPV2, PRKCH, TGM3, STK32C, ADAM9, KLHL29, GALE, KLHL6, SENP6, CAT, IMPDH1, CNR2, ENPP5, MPZ, AMPD3, STIM2, BMP2K, GPR35, SERPINB6, ENPP1, DHFR2, CHRNA10, SIRPG, CDK7, NEK7, WNK1, SLC19A1, CYP27A1, LMTK1, C4BPA, ADGRE2, TUBB1, CTSC, NPC1, TOP1MT, SCG5, LILRA1, CFD, LYG1, HLA-DRA, GPR161, MAP3K6, TBK1, MLKL, KIR2DS4, CDC42BPB, KCNH3, CD9, CHST2, NUCB1, RNASE1, BLK, ALCAM, DUSP3, GPR132, GFM2, TBXAS1, LGALS8, KLHL3, LIPC, C3, ACTN1, SLC16A1, WNT10A, SCD, RYK, ATP2B2, MCOLN3, CCR7, CST7, HPX, NOS3, CDKN1A, APOL1, RAMP3, BCL2, LIG1, KCNQ5, SERPINF1, TNFSF13, THSD1, RIOK2, HEBP1, SERPINA1, GAS6, PRP4K, CYP21A2, HLA-DPA1, CHST10, ACVR1C, CTSK, NPPA, PGD, CD3G, PSMB2, CCL4L2, CHADL, GH1, PIK3CG, MMP15, CDKL1, PARM1, IMPA1, MAP2K3, CAPZA1, MAP3K2, CRISP2, SULT2B1, CHRNB2, SIK1, TNFRSF1B, TULP2, ROCK1, KYNU, PTGFR, TEX14, LIMK2, CAMK1D, NECTIN2, MGLL, POLB, ITGB7, MMP1, PSAP, CACNA1D, ABHD12, RPN2, GSK3B, AKT1, CTBS, EGLN2, CD44, SCN2B, NID2, KAT2B, PSMG3, ST3GAL3, SMPD1, HMGCR, LOX, GSS, ST14, IL1R2, KCNA2, F2R, SLC7A8, PPME1, PIK3C3, PGF, KSR1, HDAC10, GLIPR1L1, NR3C1, TRPV1, KLRK1, MRGPRE, TNK1, OLFML2B, ATP2A1, ULBP2, TSG101, CSNK1A1L, LY9, ODC1, LILRB4, FDPS, KARS1, COL23A1, ALDH6A1, TNFRSF10C, GSTCD, SLC27A4, PKD2L2, RELT, PPIE, FKBP1B, XCR1, CXCR4, SLC12A7, CCNT1, PLAU, LAMC3, MAP3K20, FGF9, BAMBI, SCARB1, KHK, HTRA4, STK36, ACVR2B, APH1A, TMIGD2, GLO1, DGAT1, GZMH, MBTPS1, NAXE, HTT, MYDGF, ADRA2A, OPN3, LPAR5, MAPKAPK3, CX3CR1, LMCD1, PRKD3, GYPB, BMP1, IGLL5, REV3L, GDF7, BCAM, DDOST, SLAMF1, SEMA3A, IMPDH2, COL1A1, UTS2, HSPA5, IGF2, ITGB1, ABCA2, FGFBP2, LOXL3, LY86, DST, VSTM1, DYRK2, LAG3, CYP4B1, SPINT2, MAP3K21, STK17A, THBS4, CD53, TNFSF4, RAD51, CAPZA2, RARB, IL4I1, PTGFRN, ST6GAL1, RPS6KA5, H3-3B, TMEM9B, FOLR3, GANC, KIR2DL3, CKLF, SAE1, NR6A1, IDE, IL12RB2, NTSR1, LCN8, MINPP1, PRKCE, BOLA1, GABBR1, NAALAD2, GPA33, RPS6KB2, UTS2B, GRK6, S100A8, EDEM2, STK3, RIPK4, FST, MSR1, BPNT1, ALDH2, NECTIN3, EGFL8, CLCF1, CAMK2G, SEMA4D, RTN4RL1, DSTYK, RSPO4, SARAF, C1RL, ABL1, ADHFE1, FCGR2A, IL17RE, TNFAIP2, IKBKB, ITGAD, DLD, CHEK1, RIOK3, MAP3K3, AKR1C2, FGFR4, H3-3A, SLC6A16, MKNK2, AZIN1, PRCP, PDE7B, PARP3, ABCC4, LTBP3, LPAR1, IFIT1, LRRK1, PROCR, RPS6KA1, VWF, PRTN3, PTPN22, GSTA4, OLR1, UGT8, DPEP3, VMO1, TLR6, RTN4, ITM2B, FFAR4, PSMB9, CA2, CBR1, H4C5, EMILIN2, EFNA1, F5, TNFSF12, CACNA1C, LCAT, PROK2, ISG15, INSR, UCHL1, LIMK1, CD68, BRAF, CDK15, GSTK1, CD200, CHRNB1, SCN4A, CD320, BMP2, IL1B, NCSTN, LPAR2, ATP1B2, ADGRE3, LIPE, FMO5, AKR1C3, CTSA, LTA, COPA, MGST1, C4A, LGALS3BP, PTGS1, PTPN12, EIF2AK4, RLN1, PGGT1B, TGFBR1, IGFBP3, GPR25, PNP, FKRP, IL6R, ICAM2, CTDSP1, SLC2A4, HLA-C, ANG, DLK1, SLPI, TREM1, CATSPER2, SLC9A1, ALDH5A1, MCHR1, CGREF1, HNMT, SCP2, GZMA, DCLK2, CES1, FCRLA, GNLY, SRD5A1, CHST8, MMEL1, SEMG1, EDN1, PRKCZ, PKN1, ENG, SOD1, CASP1, CARM1, PCYOX1, TRAP1, LGR6, SRPK1, GYPC, NUAK1, PIP4K2B, PCOLCE, PIGT, STK11, H4C16, GPX7, HRH1, ABCC6, GMNN, ICMT, C5AR1, PSMB3, SGK1, LMTK2, MYLK4, HTR3A, CCR9, ADH5, PIM3, MCOLN1, CNTNAP3, LTBR, P2RY13, CALM3, QPCT, IGF1R, SCNN1A, JUN, KDM4A, RLN2, LMTK3, GPLD1, RCE1, NEK8, MLX, GRK3, VKORC1L1, NT5E, PRKCD, RORA, IL4R, KCNJ12, DEFA4, BCL2L2, CD7, CCL23, FKBP2, KMO, P2RX4, ST3GAL4, CA11, CST3, LOXL2, BRD2, SRM, KCNS1, PSMA7, PCSK6, UGT2B11, GRM2, NOG, LEPR, C2, CDK6, CPAMD8, PSMB4, TXNDC12, CD1C, FAM20C, PLK3, SIGLEC7, NGFR, CASP7, PSMB11, EIF4H, KLHL12, CCR6, TUFT1, NR1H2, CD70, CNGA4, SERPINE2, FASN, MLYCD, H3C2, NQO1, CD38, PRF1, LINGO2, CDH13, SIRPA, OGA, HFE, PPIL2, PIK3CA, MMP17, GLB1, GART, KLHL36, PTK2B, SERPINB10, WNT10B, CD1E, PDK1, PSEN1, S1PR2, PLA2G15, FBLN2, BTN3A3, SIDT2, ESM1, DDO, ALPL, CDC25A, HSD17B7, COL4A1, IL27, TAC3, ALDH1B1, SLC6A19, SQLE, IL6, GYPA, KLRC2, VCL, IMPG2, TSPEAR, UGCG, B4GALT1, NR1I3, TNFRSF13B, CYP26B1, H4C8, UBA6, PDE5A, CD2, PDE6H, AMH, IL18R1, HLA-DPB1, FES, MST1, CYP2R1, DHRS4, ATRN, EPHB6, CASP3, LRRC17, ALDH4A1, DMPK, CHI3L2, HTR6, TAF1A, TAC4, CACNG6, CYP2D6, PARP1, GRK5, CBR3, NR1D2, APOBEC3A, PRKAB1, CDC42, HCAR3, BAD, UGT2B17, PLAA, FASLG, FLT3, CCL25, IFI30, PTK6, ATP2A3, KLRC1, TESK1, NOTCH1, RHCE, UBE2N, P2RX5, LRRC4B, CCR8, GPR141, BACE1, GDF10, NIM1K, MS4A1, PF4, ZP3, CELA1, RXFP2, SCPEP1, SPOCK2, MCL1, KIR2DL4, ADAM8, TNFRSF13C, TKT, TUBB4A, KLHL30, CD209, TAFA1, NEK11, DHFR, MAK, MMP24, IFITM1, CYP2E1, PTPRJ, PTPRS, RAB35, KIR3DL2, CYP17A1, MC1R, LPAR6, RASGRP3, MANBA, CA8, DCT, VSIR, CD84, STK33, VASH1, DHCR7, SLC6A9, ICOSLG, GPX1, QDPR, MAST2, ENTPD1, NLRP3, CAMK2D, C4B, PRMT3, APP, OXER1, IKBKE, EIF2AK2, BRSK1, NEK3, PEAK1, PRKCI, PAM, PLXNB1, XCL2, GDF15, BTN3A2, SDC4, CTRC, SMC3, ST3GAL1, MMRN1, CHL1, PREP, COL4A2, PCSK5, NAAA, CD46, TNF, MAP2K1, FGFR1, TRPC6, ALOX12, CAMK4, GPR15, HSPA1B, PRADC1, CACNA1I, HAPLN3, APAF1, XBP1, DNASE1L3, TXNRD3, SNAP23, TMEM123, KALRN, COL10A1, CHGB, SSTR3, SELENOP, NUAK2, FAT4, HLA-DOB, PNMT, KCNA3, FGF2, KDM1A, SYT15, DCPS, GRK7, MITF, PRKCSH, CA14, KLHL18, FPR3, NAGLU, IL20RB, MAP3K9, HSP90B1, PLA2G6, TNFRSF8, TYMS, KLHL8, FCGR3A, ERBB2, IL17RA, PAK4, BIRC5, KDSR, ALOX15, FBN2, ABCB4, CYP4F2, SERPINE1, AGER, LACTB, ABCA1, AKR1B1, CEACAM6, CCND1, CD1A, GRIK3, LILRA6, PEPD, PTGER2, FCRL2, CACNA2D2, PPAT, SLC6A20, ITGB2, EPDR1, CCL28, BST2, SLC12A2, F2RL1, DDR1, SLC1A3, IGFBP6, MAP3K7, GPR183, CSNK1E, MAPKAPK2, AKT2, POR
Column: 12967_2024_4994_MOESM2_ESM.xlsx-Table_S5-Unnamed_1

Paper: PMC10960998 (part 1 of 3)
